Paper: PMC4488126
Source: Rummagene, which extracts columns of genes from supplementary tables. Genes are given as human symbols even where the study used another organism, and not in the table's order.

Column: 13742_2015_70_MOESM1_ESM.docx-3-Gene
Genes (11): ALX1, CRMP1, DDX25, DES, MAL, PRIMA1, SLC5A7, TBC1D1, TPRN, USP44, ZNF177
